Paper: PMC12295927
Gene lists read by software from the paper's tables and supplementary files (Rummagene). Names were converted to human gene symbols, whatever the organism studied; row order is not kept.

Column: ijms-26-06920.nxml-Table_3-Unnamed_0
Genes (5): AIFM2, BCL2, CXCL8, IL6, MDM2

Column: ijms-26-06920.nxml-Table_4-Gene
Genes (6): AIFM2, BCL2, CXCL8, IL6, MDM2, RPL41
